Source: Rummagene, which extracts columns of genes from supplementary tables. Genes are given as human symbols even where the study used another organism, and not in the table's order.

Genes (20): SLC1A4, S100P, RIMKLB, ASNS, CXCL8, KIF21B, HUS1, CTH, IFI44L, PCK2, SERPINB2, NT5DC4, DDIT4, XAF1, CHAC1, ANKRD1, IFI44, SLC7A11, INHBE, ECM2
Column: v1.xml-Table_I-Symbol

Paper: PMC5989711
